Paper: PMC4294326
Source: Rummagene, which extracts columns of genes from supplementary tables. Genes are given as human symbols even where the study used another organism, and not in the table's order.

Column: oncotarget-05-11029.nxml--Symbol
Caption: micro-dissection, to physically separate epithelial cancer cells from their adjacent tumor stroma [17]. Table **3**  “Metabolic Targets” Over-Expressed in Mammospheres are also Transcriptionally Up-regulated in Human Breast Cancer Cells In Vivo (Cancer Epithelia vs. Tumor Stroma)CHCHD2ACACAMCCC2ATP5F1ATP5OATP5BCOX5BATP5A1PDHBLRPPRCECHS1ATP5HVDAC3HSPA9ATPIF1SLC25A5ACLYHSPD1TUFMC21orf33HADHAMRPS22HADH2PPA2SQRDLHADHBSUCLG2PTCD3COX6B1MRPL17LETM1CCDC47DLATMCCC1AK2ECH1ACAT1BDH1ACO2
Genes (39): ATP5F1A, PPA2, ACO2, SQOR, HADHA, ACAT1, ATP5F1B, CCDC47, HSPD1, COX6B1, LETM1, SUCLG2, ACACA, COX5B, MCCC1, VDAC3, ECH1, BDH1, PTCD3, ACLY, LRPPRC, ATP5PO, ATP5PB, ATP5PD, MCCC2, ATP5IF1, MRPS22, SLC25A5, HSPA9, AK2, HSD17B10, HADHB, PDHB, DLAT, MRPL17, CHCHD2, TUFM, ECHS1, GATD3
